Paper: PMC7779630
Gene lists read by software from the paper's tables and supplementary files (Rummagene). Names were converted to human gene symbols, whatever the organism studied; row order is not kept.

Column: fneur-11-582296.nxml--Th2_axis
Caption: CXCL5, CCL24, CCL26, CCL1, IL-16, IL-21, IL-23, CXCL13, CCL8, CCL13, CCL15, CXCL12, and CCL17 (**Table 1**)  Cytokines/chemokines detected in the studyIL-12 p40IL-12 p70IL-15CCL2CCL4CX3CL1GROIFN-α2IL-1βIL-1RaIL-5CCL21CCL27CXCL5CCL24CCL26IL-16IL-21CCL15
Genes (10): IL2, CCL13, CCL1, CCL8, CCL11, CCL7, IL4, CCL17, IL13, CCL22

Column: fneur-11-582296.nxml--Broad_spectrum
Genes (12): CCL24, CCL4, CCL26, CX3CL1, IL6R, CCL2, IL15, IL5, CCL27, CCL21, CXCL5, CCL15
